Paper: PMC8938519 (part 1 of 2)
Source: Rummagene, which extracts columns of genes from supplementary tables. Genes are given as human symbols even where the study used another organism, and not in the table's order.

Column: 41467_2022_29138_MOESM4_ESM.xlsx-ARcircs_In-house_pipeline-gene
Caption: query the role of ADARs in regulating circRNAs, we modulated the expression level of ADAR**1**  Supplementary Data 1
Genes (1091): AAR2, ABCA13, ABCB10, ABCC1, ABCC4, ABHD2, ABHD3, ABL2, ACACA, ACAD11, ACAP2, ACBD6, ACOT9, ACSL3, ADARB1, ADCY6, ADD1, AFAP1, AFDN, AFG3L2, AGAP1, AGAP3, AGFG1, AGO2, AGO3, AGPAT5, AGTPBP1, AHCTF1, AHRR, AKAP13, ALDOA, ALG3, ALG9, ALMS1, ALPL, AMBRA1, AMOTL1, ANAPC1, ANAPC5, ANKAR, ANKIB1, ANKLE2, ANKRD11, ANKRD13C, ANKRD17, ANKRD27, ANKRD33B, ANKRD46, ANO10, ANO2, ANO6, ANXA2, AP2B1, AP5M1, APBB2, ARB2A, AREL1, ARFGEF1, ARFGEF2, ARHGAP10, ARHGAP32, ARHGAP5, ARHGEF4, ARHGEF7, ARHGEF9, ARID5B, ARIH1, ARIH2, ARL3, ARMH3, ASAP2, ASB3, ASH1L, ASPH, ASS1, ASXL2, ATAD2B, ATE1, ATF1, ATF2, ATF6, ATG10, ATG7, ATM, ATP1B3, ATP2A2, ATP2B1, ATP5F1A, ATP6V0A1, ATP6V0A2, ATP6V1H, ATP9A, ATP9B, ATR, ATRX, ATXN2, B3GLCT, BACE2, BAIAP2L2, BARD1, BAZ1A, BAZ1B, BBS4, BBS9, BCAR3, BCL2L13, BCR, BFAR, BIRC2, BIRC6, BMS1, BRD1, BRD4, BRF1, BRIP1, BRWD1, BTAF1, BTBD9, BUB1B, BZW2, C14orf93, C17orf67, C2CD5, CAMKMT, CAMTA1, CANX, CAPRIN1, CARM1, CARMIL1, CARNMT1, CASP2, CASP9, CBFA2T2, CBFB, CBL, CCAR2, CCDC137, CCDC18, CCDC22, CCDC40, CCDC77, CCDC91, CCNI, CCNY, CCSER2, CCT2, CCT3, CCT4, CCT8, CD2AP, CDC42BPA, CDC6, CDC73, CDK12, CDK13, CDK7, CDK8, CDR2, CEP295, CEP55, CEP57L1, CEP63, CEP72, CERCAM, CERS6, CFAP161, CFAP44, CHD2, CHD6, CHD9, CHEK2, CHIC1, CLASP2, CLEC16A, CLIP1, CLIP4, CLNS1A, CLSPN, CLTC, CLTCL1, CMTM4, CMTR1, CNKSR3, CNOT10, CNOT2, CNOT3, CNOT6, CNTROB, COG1, COG2, COG4, COL5A1, COP1, CORO1C, CORO7-PAM16, COX5A, CPEB3, CPLANE1, CPS1, CPT1A, CRAMP1, CREBBP, CRIM1, CRK, CS, CSE1L, CSGALNACT1, CTCF, CTDP1, CTDSPL2, CTNNA1, CTPS1, CTPS2, CTTN, CUL2, CUL4A, CUX1, CYFIP1, CYP51A1, DCAF17, DCAF6, DCAF7, DCAF8, DCTN5, DCUN1D2, DCUN1D4, DDB2, DDHD2, DDI2, DDX21, DDX50, DDX52, DDX59, DENND1B, DENND4C, DENND5A, DENND5B, DGCR2, DGCR8, DGKD, DGKE, DHCR24, DHTKD1, DHX8, DIAPH3, DIDO1, DLG1, DMD, DNA2, DNAH14, DNAJC16, DNASE2, DOCK1, DOCK5, DOCK7, DPH7, DPP8, DPY19L4, DROSHA, DST, DSTYK, DTL, DYM, DYNC1LI2, DYNC2H1, DYNC2LI1, DYRK1A, EARS2, ECD, ECPAS, EFR3B, EGFR, EHMT1, EIF2S2, EIF3D, EIF3E, EIF3M, EIF4G2, EIF4G3, ELAVL1, ELMOD3, EML1, EP400, EPB41, EPHA2, EPS15, ERCC2, ERCC6, ERCC6L2, ESYT2, ETF1, ETS1, EVI5, EXOC6, EXT2, EZR, FAF1, FAM135A, FANCA, FARP1, FARP2, FARS2, FBLN7, FBXL4, FBXL5, FBXO11, FBXO31, FBXO38, FBXO7, FCHO2, FER, FGD1, FGD6, FGGY, FHIP1B, FLNB, FLVCR2, FMNL2, FNDC3B, FNTA, FOCAD, FOXJ3, FTO, FXR2, FZD3, G3BP1, GAK, GALK2, GALNT2, GAN, GANC, GAPVD1, GCN1, GDA, GDI2, GFPT1, GIN1, GJC1, GLB1, GLE1, GLG1, GLIS3, GLOD4, GLS, GLYR1, GMPS, GNAQ, GNPTAB, GOLGA3, GOLPH3, GON4L, GOT2, GPATCH1, GPATCH2L, GPATCH3, GPD2, GPHRA, GPKOW, GPRC5A, GRB10, GREB1, GREB1L, GTF2A1, GTF3C1, GTPBP1, GUSB, HAUS4, HAUS6, HDAC1, HDAC11, HDAC4, HDAC8, HDGF, HDHD5, HDLBP, HEATR3, HEATR5A, HECW1, HELZ, HERC1, HERC2, HERC4, HGS, HIBADH, HKDC1, HLCS, HMBOX1, HMGCL, HMGCS1, HNRNPH1, HNRNPM, HNRNPUL1, HOMER1, HP1BP3, HSD17B4, IAH1, IBTK, IDE, IDH3A, IFI6, IFNGR2, IFT140, IGF1R, IKBKG, IL27RA, ING4, INO80, INSR, INTS10, INTS12, INTS2, INTS8, IPO11, IPO7, IPO9, IQGAP1, ITGA1, ITPKC, ITPR1, ITPR3, JADE2, JADE3, KANSL1L, KAT14, KCNQ4, KDELR2, KDM1A, KDM1B, KDM4B, KDM4C, KDM5B, KDSR, KHDC4, KHDRBS1, KIAA0930, KIDINS220, KIF14, KIF1B, KIF21A, KIF23, KIF24, KIF26A, KITLG, KLF17, KLHDC10, KLHDC4, KLHL2, KMT2C, KNSTRN, KNTC1, KPNA1, KRT34, L2HGDH, L3HYPDH, LARP1B, LARP4, LARP4B, LCLAT1, LDAH, LDLRAD3, LDLRAP1, LHPP, LIMCH1, LMBR1, LMF1, LMO7, LPGAT1, LRBA, LRP11, LRPPRC, LRRC28, LRRC40, LRRC41, LUC7L3, LUZP2, LYN, MACROH2A1, MAD1L1, MAEA, MAN1B1, MAN2A1, MAP2K4, MAP3K8, MAP4, MAP7, MAPDA, MARCHF6, MAST1, MAT2A, MBTD1, MCCC2, MCM3AP, MCM8, MCPH1, MDH1, MED13L, MED6, MEF2A, MELK, MET, METRNL, MFN1, MFSD11, MGA, MIA2, MIB1, MIER2, MIGA1, MIGA2, MINDY3, MKLN1, MLLT3, MMP24, MOCOS, MON2, MPP3, MRI1, MRPL45, MRRF, MRS2, MSH3, MSH5, MSH6, MSI2, MTA1, MTCL2, MTDH, MTERF4, MTHFD1, MTHFD1L, MTHFD2, MTIF2, MTMR3, MTR, MTRF1, MTRR, MTUS1, MTX2, MUTYH, MYCBP2, MYO19, MYO5B, NARF, NARS2, NBAS, NBEAL1, NCAPD2, NCAPH, NCK1, NCKAP1, NCOA4, NCOR1, NCOR2, NDC1, NDEL1, NDST1, NDUFAF7, NDUFS1, NDUFV2, NEK1, NEK11, NEK9, NELFB, NF1, NFATC3, NFIA, NFIX, NFKB1, NFX1, NIBAN2, NKD2, NLE1, NLRX1, NNT, NOM1, NOP58, NOTCH2, NPAT, NPEPL1, NPEPPS, NPHP3, NPHP4, NPLOC4, NR3C1, NR4A3, NRF1, NRG4, NRXN3, NSD1, NSD2, NUP133, NUP153, NUP155, NUP160, NUP188, NUP205, NUP214, NUP58, NUP85, NUP98, NUSAP1, NVL, NXN, OAS3, OBSCN, OBSL1, ODF2, ODR4, OGA, OGDH, OLFM1, OPHN1, ORC2, ORC5, OSBPL1A, OSBPL2, OSBPL3, OSBPL9, OXCT1, OXSR1, PABPC1, PAIP2, PALB2, PALLD, PALM, PAM, PAN3, PAPOLA, PAPSS2, PARL, PARN, PARP12, PARVB, PATJ, PATL1, PCCB, PCID2, PCMTD1, PCNX1, PCNX2, PCSK6, PDE10A, PDE1A, PDE3A, PDGFA, PDHX, PDIA3, PDIA5, PDK1, PDLIM5, PDS5B, PDXK, PEAK1, PEX1, PEX13, PEX5, PFKFB2, PHACTR2, PHF14, PHF20, PHF21A, PHF3, PHF8, PHIP, PHKB, PHLDB2, PHLPP2, PHRF1, PICALM, PIEZO2, PIGK, PIGN, PIK3C3, PIK3CB, PKM, PKN1, PKP4, PLEKHA1, PLXNA2, POC1B, PODXL2, POLA1, POLD3, POLE, POMT1, POU2F1, PPEF1, PPFIA3, PPHLN1, PPM1D, PPP1R12A, PPP1R13L, PPP2CB, PPP2R3B, PPP2R5C, PPP6R3, PRC1, PRDM10, PRDM11, PREX1, PRKACB, PRKAR2A, PRKCA, PRKCZ, PRKD3, PRKDC, PRMT3, PROSER2, PRPF39, PRPSAP2, PRR14L, PRR4, PRRC2B, PSMA4, PSME3IP1, PSPC1, PTAR1, PTEN, PTER, PTGFRN, PTK2, PTPN12, PTPN4, PTPN9, PTPRM, PUM1, QSOX2, QTGAL, QTMAN, R3HCC1L, R3HDM1, RAB3GAP2, RAB6A, RABEP1, RABGAP1, RABGAP1L, RABGEF1, RABL2B, RACK1, RANBP9, RANGAP1, RAPGEF1, RAPGEF2, RARS1, RASAL2, RB1CC1, RBL1, RBM25, RBM33, RBM5, RBM6, RBMS2, RCC2, RCL1, RCOR1, RCOR3, RELB, RER1, RERE, REV1, RFC2, RFC4, RFC5, RFWD3, RFX3, RGPD6, RGS3, RHOF, RHOT1, RINT1, RIOK3, RMND1, RNF13, RNF19A, RNF213, RNF216, RNF34, RNGTT, RNPS1, ROBO1, RPRD1A, RPRD2, RPS6KC1, RPTOR, RRAGB, RREB1, RRM1, RSF1, RSL1D1, RTTN, RXRA, RYK, SAE1, SAFB, SAMD4A, SAP130, SBNO1, SBNO2, SCAMP1, SCAP, SCARA3, SCARB1, SCCPDH, SCFD1, SCLT1, SCMH1, SCP2, SCRN1, SDAD1, SDCCAG8, SDHA, SEC16A, SEC23A, SEC24A, SEC24B, SEC31A, SEL1L3, SELENOI, SENP2, SEPSECS, SEPTIN11, SETDB1, SF3B3, SFMBT1, SFMBT2, SH2D4A, SH3D19, SH3RF1, SHMT1, SHPK, SHTN1, SIN3A, SLC11A2, SLC19A2, SLC22A15, SLC25A13, SLC25A32, SLC27A6, SLC30A7, SLC30A9, SLC33A1, SLC35A3, SLC35D4, SLC38A10, SLC39A8, SLC3A2, SLC41A2, SLC41A3, SLC6A3, SLC7A2, SLC7A6, SLF1, SMAD1, SMARCA2, SMARCA4, SMARCC1, SMG1, SMG6, SND1, SNTB2, SNX1, SNX13, SNX2, SNX27, SNX5, SNX8, SOAT1, SPACA6, SPAG9, SPART, SPAST, SPEN, SPG21, SPIDR, SPINK13, SPRED2, SRGAP2C, SRSF11, SRSF5, SSH2, SSUH2, ST7, STAG1, STAMBPL1, STAT3, STIL, STK3, STK39, STRN, STXBP4, STXBP5, SUCLA2, SUCLG2, SUMF2, SUN1, SUPT5H, SUSD1, SUZ12, SYNC, TACC1, TAOK1, TAOK3, TARBP1, TARS1, TASP1, TBC1D1, TBC1D12, TBC1D13, TBC1D14, TBC1D31, TBC1D8, TBCD, TBCK, TBPL1, TCF25, TDG, TDRD3, TEAD1, TECPR2, TERF2, TET2, TEX9, TFCP2, TFRC, THAP4, THOC2, THOC7, TIA1, TIAL1, TIMM23B, TIPARP, TJP1, TLK1, TLL1, TM2D3, TM9SF3, TMCC1, TMEM120B, TMEM181, TMEM245, TMEM248, TMEM39B, TMEM41B, TMEM62, TMEM67, TMOD3, TMTC3, TMX1, TNFRSF10A, TNPO3, TNRC18, TNS4, TOLLIP, TOM1L1, TOMM70, TOP2A, TOP6BL, TOPBP1, TPCN1, TPD52L2, TPM4, TRAF2, TRAF3, TRAK1, TRAM1, TRAP1, TRAPPC9, TRIM16, TRIM2, TRIM24, TRIM29, TRIM37, TRIM8, TRIO, TRIP12, TRIP13, TRIP4, TRMT61B, TRPM7, TSPAN15, TTBK2, TTC27, TTC3, TTC39C, TTLL3, TUBGCP3, TVP23C, TXLNG, TXNDC11, TXNL1, TYW1B, UBAP2, UBAP2L, UBASH3B, UBE2D2, UBE2G1, UBE2W, UBE3C, UBE3D, UBR1, UBR2, UBR3, UFL1, UGGT1, UNC45A, UNKL, UQCC1, URB1, UROS, USO1, USP11, USP12, USP3, USP33, USP34, USP36, USP37, USP39, USP42, USP47, USP48, USP6NL, USP7, USP9X, UTP18, UXS1, VAPA, VAPB, VCL, VMP1, VPS11, VPS13A, VPS13B, VPS35L, VPS36, VPS37A, VPS45, VPS50, VPS52, VRK2, WAPL, WDHD1, WDPCP, WDR13, WDR19, WDR37, WDR43, WDR59, WDR62, WDR90, WRN, WTIP, WWC3, WWP1, XPNPEP3, XPO1, XPO5, XPR1, XRCC4, XRN2, YEATS4, YME1L1, YTHDC2, YY1AP1, ZBTB46, ZC3H14, ZC3H18, ZCCHC14, ZDHHC11, ZEB1, ZFAT, ZFR, ZKSCAN1, ZMYM2, ZNF133, ZNF236, ZNF282, ZNF292, ZNF331, ZNF512, ZNF562, ZNF566, ZNF585B, ZNF652, ZNF707, ZNF785, ZNFX1, ZSCAN25, ZSWIM5, ZYG11A, ZZZ3

Column: 41467_2022_29138_MOESM4_ESM.xlsx-ARcircs_CIRCexplorer2-geneName
Caption: query the role of ADARs in regulating circRNAs, we modulated the expression level of ADAR**1**  Supplementary Data 1
Genes (1130): AAR2, ABCA13, ABCB10, ABCC1, ABCC4, ABHD2, ABHD3, ABL2, ABR, ACACA, ACAD11, ACAP2, ACBD6, ACOT9, ACSF3, ACSL3, ADARB1, ADCY6, ADD1, AFAP1, AFDN, AFG3L2, AGAP1, AGAP3, AGFG1, AGMAT, AGO2, AGO3, AGPAT5, AGRN, AGTPBP1, AHCTF1, AKAP13, ALG3, ALG9, ALMS1, ALPL, AMBRA1, AMOTL1, ANAPC1, ANAPC5, ANKAR, ANKIB1, ANKLE2, ANKRD11, ANKRD13C, ANKRD17, ANKRD27, ANKRD33B, ANKRD46, ANO10, ANO2, ANO6, ANXA2, AP2B1, AP4E1, AP5M1, ARB2A, AREL1, ARFGEF1, ARFGEF2, ARHGAP10, ARHGAP32, ARHGAP39, ARHGAP5, ARHGEF4, ARHGEF7, ARHGEF9, ARID1B, ARID5B, ARIH1, ARIH2, ARL3, ARMH3, ASAP2, ASB3, ASH1L, ASPH, ASPSCR1, ASS1, ASXL2, ATAD2B, ATE1, ATF1, ATF2, ATF6, ATG10, ATG7, ATM, ATP13A3, ATP1B3, ATP2A2, ATP5F1A, ATP6V0A1, ATP6V0A2, ATP6V1H, ATP9A, ATP9B, ATR, ATRX, ATXN2, B3GLCT, BACE2, BAIAP2L2, BARD1, BAZ1A, BAZ1B, BBS4, BCAR3, BCL2L13, BCR, BFAR, BIRC2, BIRC6, BMS1, BRD1, BRD4, BRF1, BRIP1, BRWD1, BTAF1, BTBD9, BUB1B, BZW2, C17orf67, C1QTNF3, C2CD5, CAMK1D, CAMKMT, CANX, CAPRIN1, CARD14, CARM1, CARMIL1, CARNMT1, CASP2, CASP9, CBFA2T2, CBFB, CBL, CCAR2, CCDC137, CCDC18, CCDC22, CCDC40, CCDC77, CCNI, CCNY, CCSER2, CCT2, CCT3, CCT4, CCT8, CD2AP, CDC42BPA, CDC6, CDC73, CDK12, CDK13, CDK7, CDK8, CDR2, CDYL, CEP170B, CEP295, CEP350, CEP55, CEP57L1, CEP63, CERCAM, CERS6, CFAP44, CHD2, CHD6, CHD9, CHEK2, CHIC1, CHLSN, CLASP2, CLEC16A, CLIP1, CLIP4, CLK2, CLNS1A, CLPTM1L, CLSPN, CLTC, CLTCL1, CLUH, CMTM4, CMTR1, CNKSR3, CNOT10, CNOT2, CNOT3, CNOT6, CNTROB, COG1, COG2, COG4, COL5A1, COP1, COPB2, CORO1C, CORO7-PAM16, COX5A, CPEB3, CPLANE1, CPS1, CPT1A, CRAMP1, CREBBP, CRK, CS, CSE1L, CSGALNACT1, CSNK1G1, CTCF, CTDP1, CTDSPL2, CTNNA1, CTNNBL1, CTPS1, CTPS2, CTTN, CUL2, CUL4A, CUX1, CYP51A1, DCAF17, DCAF6, DCAF7, DCAF8, DCLRE1C, DCTN5, DCUN1D4, DDB2, DDHD2, DDI2, DDX21, DDX50, DDX52, DDX59, DENND4C, DENND5A, DENND5B, DGCR2, DGCR8, DGKD, DGKE, DHCR24, DHTKD1, DHX8, DIAPH3, DIDO1, DIP2A, DKK1, DLG1, DLG5, DMD, DNA2, DNAH14, DNAJC16, DNASE2, DOCK1, DOCK5, DOCK7, DPH7, DPP8, DPY19L4, DROSHA, DST, DSTYK, DTL, DUS1L, DYM, DYNC1H1, DYNC1LI2, DYNC2H1, DYNC2LI1, DYRK1A, E2F1, EARS2, ECPAS, EFR3B, EGFR, EHMT1, EIF2S2, EIF3D, EIF3E, EIF3I, EIF3M, EIF4G2, EIF4G3, ELAVL1, ELMOD3, ENO1, EP400, EPB41, EPHA2, EPS15, ERCC2, ERCC6, ERCC6L2, ESYT2, ETF1, ETS1, EXOC4, EXOC6, EXT2, EZH1, EZR, FAF1, FAM135A, FAM185A, FAM193A, FANCA, FARP1, FARP2, FARS2, FBLN7, FBXL4, FBXL5, FBXO11, FBXO31, FBXO38, FBXO7, FBXW10B, FCHO2, FER, FGD1, FGD6, FHIP1B, FIP1L1, FLNB, FLVCR2, FMNL2, FNDC3B, FNTA, FOCAD, FOXJ3, FXR2, FZD3, G3BP1, GAK, GALNT2, GAN, GANC, GAPVD1, GCN1, GDA, GDI2, GFPT1, GIN1, GLB1, GLE1, GLG1, GLIS3, GLOD4, GLS, GLYR1, GMPS, GNAQ, GNPTAB, GOLGA3, GOLPH3, GON4L, GOT2, GPATCH1, GPATCH2L, GPATCH3, GPD2, GPHRA, GPKOW, GPRC5A, GRB10, GREB1, GREB1L, GTF2A1, GTF3C1, GTPBP1, GUSB, HAUS4, HAUS6, HDAC1, HDAC11, HDAC4, HDAC8, HDGF, HDHD5, HEATR3, HEATR5A, HECW1, HELZ, HERC1, HERC2, HERC4, HGS, HIBADH, HKDC1, HLCS, HMBOX1, HMGCL, HMGCS1, HNRNPH1, HNRNPM, HNRNPUL1, HOMER1, HOOK3, HP1BP3, HSD17B4, IBTK, IDE, IFI6, IFNGR2, IFT140, IGF1R, IKBKG, IL27RA, INO80, INSR, INTS10, INTS12, INTS2, INTS8, IPO11, IPO7, IPO9, IQGAP1, ITGA1, ITPKC, ITPR1, ITPR3, JADE2, JADE3, JPH3, KANSL1L, KAT14, KCNQ4, KDELR2, KDM1A, KDM1B, KDM4B, KDM4C, KDM5B, KDSR, KEAP1, KHDC4, KHDRBS1, KIAA0930, KIDINS220, KIF14, KIF18B, KIF1B, KIF21A, KIF23, KIF24, KIF26A, KITLG, KLF17, KLHDC10, KLHDC4, KLHL2, KMT2C, KNSTRN, KNTC1, KPNA1, KRT34, L2HGDH, L3HYPDH, LARP1B, LARP4, LARP4B, LCLAT1, LDAH, LDLRAD3, LDLRAP1, LHPP, LMBR1, LMF1, LMO7, LOC112694756, LPGAT1, LRBA, LRP11, LRPPRC, LRRC28, LRRC40, LRRC41, LUC7L3, LUZP2, LYN, MACROH2A1, MAD1L1, MAEA, MAN1B1, MAN2A1, MAP2K4, MAP3K8, MAP4, MAP7, MAPDA, MARCHF6, MAST1, MAT2A, MBNL1, MCCC2, MCM3AP, MCM8, MCPH1, MDH1, MED13L, MED6, MEF2A, MELK, MET, METAP2, METRNL, MFN1, MFSD11, MGA, MIA2, MIB1, MIER2, MIGA1, MIGA2, MINDY3, MKLN1, MLLT3, MMP24, MOCOS, MON2, MPP3, MRI1, MRPL45, MRRF, MRS2, MSH3, MSH5, MSH6, MSI2, MTA1, MTCL2, MTDH, MTHFD1, MTHFD1L, MTHFD2, MTIF2, MTMR3, MTR, MTRF1, MTRR, MTUS1, MTX2, MUTYH, MYCBP2, MYH9, MYO19, MYO5B, MYO9B, NAP1L4, NARF, NARS2, NBAS, NBEAL1, NCAPD2, NCAPH, NCK1, NCKAP1, NCOA4, NCOR1, NCOR2, NDC1, NDST1, NDUFA10, NDUFAF7, NDUFS1, NDUFV2, NEK1, NEK11, NEK4, NEK9, NELFB, NELFCD, NF1, NFATC3, NFIA, NFIX, NFKB1, NFX1, NIBAN2, NIPSNAP1, NKD2, NLE1, NLRX1, NNT, NOM1, NOP58, NOTCH2NLA, NPAT, NPEPPS, NPHP4, NPLOC4, NR3C1, NR4A3, NRF1, NRXN3, NSD1, NSD2, NSFL1C, NSUN2, NUP133, NUP153, NUP155, NUP160, NUP188, NUP205, NUP214, NUP58, NUP85, NUP98, NUSAP1, NVL, NXN, OAS3, OBSCN, OBSL1, ODF2, ODR4, OGA, OGDH, OGG1, OPHN1, ORC2, ORC5, OSBPL1A, OSBPL2, OSBPL3, OSBPL9, OXCT1, OXSR1, PABPC1, PAIP2, PALB2, PALLD, PALM, PAM, PAN3, PAPOLA, PAPSS2, PARG, PARL, PARN, PARP12, PARVB, PATJ, PATL1, PCCB, PCID2, PCMTD1, PCNX1, PCNX2, PCSK6, PDE10A, PDE1A, PDE3A, PDGFA, PDHX, PDIA3, PDIA5, PDK1, PDLIM5, PDS5B, PDXK, PEAK1, PEX1, PEX13, PEX5, PFKFB2, PHACTR2, PHF14, PHF20, PHF21A, PHF3, PHF8, PHIP, PHKB, PHLDB2, PHLPP2, PHRF1, PIAS2, PICALM, PIEZO2, PIGK, PIGN, PIK3C3, PIK3CB, PKM, PKN1, PKP4, PLEKHA1, PLXNA2, POC1B, PODXL2, POLA1, POLD3, POLE, POMT1, POU2F1, PPEF1, PPFIA3, PPHLN1, PPM1D, PPP1CB, PPP1R12A, PPP1R13L, PPP1R21, PPP2R3B, PPP2R5C, PPP5C, PPP6R3, PRC1, PRDM10, PRDM11, PREP, PREX1, PRKACB, PRKAR2A, PRKCA, PRKCZ, PRKD3, PRKDC, PRMT3, PROSER2, PRPF39, PRPSAP2, PRR14L, PRR5L, PRRC2B, PSMA4, PSME3IP1, PSPC1, PTAR1, PTER, PTGFRN, PTK2, PTPN12, PTPN4, PTPN9, PTPRM, PUM2, PUS7, QSOX2, QTMAN, R3HCC1L, R3HDM1, RAB11FIP3, RAB3GAP2, RAB6A, RABEP1, RABGAP1, RABGAP1L, RABGEF1, RACK1, RAD54L2, RANBP9, RANGAP1, RAP1A, RAPGEF1, RAPGEF2, RARS1, RASA3, RASAL2, RB1CC1, RBL1, RBM25, RBM5, RBM6, RBMS2, RCOR1, RCOR3, RELB, RER1, RERE, REV1, RFC2, RFC4, RFC5, RFWD3, RFX3, RGPD6, RGS3, RHOF, RHOT1, RHOT2, RINT1, RIOK3, RMND1, RNF13, RNF19A, RNF213, RNF216, RNF34, RNGTT, RNPS1, ROBO1, RPRD1A, RPRD2, RPS6KA3, RPTOR, RRAGB, RREB1, RRM1, RSF1, RSL1D1, RTTN, RXRA, RYK, SAE1, SAFB, SAMD4A, SAP130, SARAF, SBNO1, SBNO2, SCAMP1, SCAP, SCARA3, SCARB1, SCCPDH, SCFD1, SCLT1, SCMH1, SCP2, SCRN1, SDCCAG8, SDHA, SEC23A, SEC23B, SEC24A, SEC24B, SEC31A, SEH1L, SEL1L3, SELENOI, SEMA3B, SENP2, SEPSECS, SEPTIN10, SEPTIN11, SETD1B, SF3B3, SFMBT1, SFMBT2, SH2D4A, SH3D19, SH3RF1, SHMT1, SHPK, SHTN1, SIN3A, SIRT7, SLC11A2, SLC19A2, SLC22A15, SLC25A13, SLC25A32, SLC27A6, SLC30A7, SLC30A9, SLC33A1, SLC35A3, SLC35D4, SLC38A10, SLC38A7, SLC39A8, SLC3A2, SLC41A2, SLC41A3, SLC6A3, SLC7A2, SLC7A6, SLF1, SMAD1, SMARCA2, SMARCA4, SMARCC1, SMG1, SMG6, SND1, SNTB2, SNX1, SNX13, SNX27, SNX5, SNX8, SOAT1, SPAG9, SPART, SPAST, SPEN, SPG21, SPICE1, SPIDR, SPRED2, SRGAP2B, SRRM1, SRSF11, SS18, SSH2, ST7, STAG1, STAMBPL1, STARD3NL, STAT3, STIL, STK3, STK38, STK39, STRN, STT3B, STXBP4, STXBP5, SUCLA2, SUCLG2, SUMF2, SUN1, SUPT5H, SUSD1, SUZ12, SYNC, TACC1, TAF4B, TAOK1, TAOK3, TARBP1, TARS1, TBC1D1, TBC1D12, TBC1D13, TBC1D14, TBC1D31, TBC1D8, TBCD, TBCE, TBCK, TBPL1, TCF25, TCFL5, TDG, TDRD3, TEAD1, TECPR2, TENT2, TERF2, TET2, TEX9, TFCP2, TFRC, THADA, THAP4, THOC2, THOC7, TIA1, TIAL1, TIPARP, TJP1, TLK1, TLL1, TM2D3, TM9SF3, TMCC1, TMEM120B, TMEM181, TMEM245, TMEM248, TMEM39B, TMEM41B, TMEM62, TMEM67, TMEM94, TMOD3, TMTC3, TMX1, TNFRSF10A, TNPO1, TNPO3, TNRC18, TNS4, TOLLIP, TOM1L1, TOMM70, TOP2A, TOP6BL, TOPBP1, TPCN1, TPD52L2, TPM4, TRAF2, TRAF3, TRAM1, TRAP1, TRAPPC9, TRIM2, TRIM24, TRIM29, TRIM37, TRIM8, TRIO, TRIOBP, TRIP12, TRIP13, TRIP4, TRIP6, TRMT61B, TRPM7, TSPAN14, TSPAN15, TTBK2, TTC27, TTC3, TTC39C, TTLL3, TUBGCP3, TUBGCP4, TVP23C-CDRT4, TXLNG, TXNDC11, TXNL1, TYW1B, UBAP2, UBAP2L, UBASH3B, UBE2D2, UBE2G1, UBE2W, UBE3C, UBE3D, UBQLN4, UBR1, UBR2, UBR3, UFL1, UGGT1, UNC45A, UNKL, UQCC1, URB1, UROS, USO1, USP11, USP12, USP14, USP22, USP3, USP33, USP34, USP36, USP37, USP39, USP42, USP48, USP6NL, USP7, USP9X, UTP18, UXS1, VAPA, VAPB, VCL, VMP1, VPS11, VPS13A, VPS13B, VPS13D, VPS35L, VPS36, VPS37A, VPS45, VPS50, VPS52, VRK2, WAPL, WDHD1, WDPCP, WDR13, WDR19, WDR37, WDR43, WDR59, WDR62, WDR90, WRN, WTIP, WWC3, WWP1, XPNPEP3, XPO1, XPO5, XPR1, XRCC4, YEATS4, YME1L1, YTHDC2, YY1AP1, ZBTB46, ZC3H14, ZC3H18, ZCCHC14, ZDHHC11, ZEB1, ZFAT, ZFR, ZKSCAN1, ZMYM2, ZNF133, ZNF236, ZNF282, ZNF292, ZNF343, ZNF512, ZNF562, ZNF638, ZNF652, ZNF707, ZNFX1, ZSCAN25, ZSWIM5, ZYG11A, ZZZ3
